Paper: PMC9684404
Gene lists read by software from the paper's tables and supplementary files (Rummagene). Names were converted to human gene symbols, whatever the organism studied; row order is not kept.

Column: 41598_2022_24402_MOESM2_ESM.xlsx-Sheet1-The_differential_expression_analysis_results_for_the_ferroptosis-related_genes
Caption: Supplementary Information 2
Genes (61): TFRC, ZFP36, NGB, DUSP1, PSAT1, VLDLR, PRKAA2, NFE2L2, SLC1A5, CDO1, AKR1C3, TSC22D3, AKR1C1, MIOX, TXNIP, IFNG, ATF3, CA9, MT3, DPP4, AURKA, RRM2, HAMP, DRD5, ALOXE3, ALOX12, NOX1, GDF15, FANCD2, PCK2, NOX4, CDKN2A, TP63, ZEB1, CDKN1A, HBA1, MT1G, ALOX15, MAPK3, PLIN4, ALOX15B, GABARAPL1, JDP2, STMN1, ZFP69B, ACSF2, AKR1C2, HELLS, MYB, ALB, DUOX1, IL6, ATP6V1G2, SLC2A12, HSPB1, RGS4, ANGPTL7, CHAC1, TRIB3, CAV1, JUN
